Paper: PMC11247737
Gene lists read by software from the paper's tables and supplementary files (Rummagene). Names were converted to human gene symbols, whatever the organism studied; row order is not kept.

Column: 40246_2024_Article_634.nxml-Table_4-Ref_Gene
Genes (22): DIABLO, CACNA1B, CNGB3, VPS13D, EEF2, ITSN1, SLTM, MYH9, PCDH17, POGZ, TTN, HCFC2, WDR62, NEB, POLR2B, GSK3B, ACO2, IL17F, ACTA1, ANKRD11, C3, DDR2
